Paper: PMC11200274
Gene lists read by software from the paper's tables and supplementary files (Rummagene). Names were converted to human gene symbols, whatever the organism studied; row order is not kept.

Column: main.nxml-Table_11-Criteria
Genes (5): CD82, CKLF, POLR3G, SUPT20H, TBL1XR1
